Paper: PMC12500568
Source: Rummagene, which extracts columns of genes from supplementary tables. Genes are given as human symbols even where the study used another organism, and not in the table's order.

Column: fimmu-16-1619194.nxml-Table_1-SYMBOL; fimmu-16-1619194.nxml-Table_1-ENSEMBL; Table6.xlsx-04_pel_select-SYMBOL; Table6.xlsx-04_pel_select-ENSEMBL
Genes (46): ACTN1, BATF2, BATF3, BMP2, CD109, CDK5RAP3, FASN, FAXDC2, FBN1, FLNA, FLVCR1, GATA3, GP5, H4C8, HIPK2, HSPA1A, HSPA1B, IFI16, IL33R, ISG15, JAK2, KIT, KLF10, LILRB3, LOX, LRRC17, MITF, MPL, MTURN, NEDD9, NR3C1, P4HTM, PPARG, PPP3CA, PTPN11, RACGAP1, ROR2, SLC4A1, SLC9B2, STAT5B, TLR2, TLR3, TMEM14C, TNFRSF11A, TSPAN2, WDR1

Column: Table1.xlsx-MCDRGs-gene
Genes (417): ABCB10, ABI1, ACIN1, ACTN1, ACVR1B, ACVR2A, ADAR, ADGRF5, ADIPOQ, AHSP, ALAS1, ALAS2, ANKRD54, ANXA2, AP3B1, APCS, APP, ARID4A, ARNT, ATP5IF1, ATP6AP1, B2M, BAP1, BATF, BATF2, BATF3, BCL6, BGLAP, BMP2, BMP4, BPGM, BRD1, C1QC, CAMK4, CARTPT, CASP10, CASP3, CASP8, CASP9, CBFA2T3, CBFB, CCL19, CCL3, CCN4, CCR1, CCR7, CD101, CD109, CD4, CD74, CD81, CDC42, CDC73, CDIN1, CDK5RAP3, CDK6, CDKN1C, CDKN2B, CEACAM1, CEBPA, CEBPB, CEBPE, CEBPG, CFLAR, CIB1, CITED2, CLDN18, CLEC1B, CLEC5A, CLPB, CNOT4, CREB1, CSF1, CSF1R, CSF2, CSF3, CSF3R, CTNNB1, CTNNBIP1, CTR9, CUL4A, DCSTAMP, DHRS2, DHRS7B, DLL1, DMTN, DNASE2, DYRK3, EFNA2, EIF2AK1, EIF6, EP300, EPAS1, EPB42, EPHA2, EPO, ERCC2, ESRRA, ETS1, ETV2, EVI2B, F2RL1, FADD, FAM20C, FARP2, FASN, FAXDC2, FBN1, FBXW7, FECH, FES, FLI1, FLNA, FLVCR1, FOS, FOXO3, FOXP1, FSHB, FSTL3, G6PD, GAB2, GAB3, GABPA, GATA1, GATA2, GATA3, GBA1, GLO1, GP1BA, GP1BB, GP5, GP9, GPC3, GPR137, GPR137B, GPR171, GPR183, GPR55, GPR68, H4C1, H4C11, H4C12, H4C13, H4C14, H4C15, H4C16, H4C2, H4C3, H4C4, H4C5, H4C6, H4C8, H4C9, HAX1, HCLS1, HIF1A, HIPK2, HLA-DRB1, HMGB2, HMGB3, HOXA5, HOXA7, HOXA9, HOXB7, HOXB8, HSCB, HSF1, HSPA1A, HSPA1B, HSPA9, IAPP, ID2, IFI16, IFNG, IKZF1, IL11, IL12B, IL15, IL17A, IL20, IL23A, IL23R, IL25, IL31RA, IL33, IL33R, IL34, IL4, IL5, INHA, INHBA, INPP5D, IREB2, IRF4, IRF7, IRF8, ISG15, ITGB6, ITGB8, ITPKB, JAG1, JAGN1, JAK2, JMJD6, JUN, JUNB, KAT6A, KAT7, KAT8, KCNQ1, KIT, KITLG, KLF1, KLF10, KLF13, KLF2, KMT2E, L3MBTL1, L3MBTL3, LBR, LDB1, LEF1, LEO1, LGALS9, LIF, LILRB1, LILRB3, LILRB4, LOX, LRRC17, LRRK1, LTBR, LTF, LYAR, LYN, MAEA, MAF, MAFB, MAPK11, MAPK14, MB, MED1, MEF2C, MEIS1, MEIS2, MFHAS1, MIMS2, MITF, MMP9, MPIG6B, MPL, MT1G, MTOR, MTURN, MYB, MYC, MYH9, NBEAL2, NCAPG2, NCKAP1L, NCOA6, NDFIP1, NEDD9, NF1, NFKBIA, NKAP, NKX2-3, NOTCH2, NR3C1, NRROS, OCSTAMP, OSCAR, OSTM1, P4HTM, PABPC4, PAF1, PAFAH1B1, PARP1, PDE1B, PF4, PIAS3, PIK3CD, PIK3R1, PIP4K2A, PIR, PITHD1, PKNOX1, PLA2G10, PLA2G3, PML, POU4F1, POU4F2, PPARG, PPARGC1B, PPP3CA, PRDX3, PRKCA, PRKDC, PRKX, PRMT1, PRMT6, PRTN3, PRXL2A, PSEN1, PTBP3, PTK2B, PTPN11, PTPN2, PTPN6, PURB, RAB7B, RACGAP1, RARA, RARG, RASGRP4, RASSF2, RB1, RBM15, RBPJ, RCOR1, RELB, RHAG, RHEX, RIPK1, RNF41, ROR2, RPS14, RPS19, RPS6, RUNX1, SBNO2, SCIN, SFRP1, SFXN1, SH2B3, SH3PXD2A, SIGLEC15, SIRT1, SKIC8, SLC11A2, SLC25A38, SLC25A40, SLC25A5, SLC4A1, SLC4A2, SLC9B2, SMAD5, SMAP1, SNRK, SNX10, SOCS1, SP3, SPI1, SRC, SRF, SRP54, STAT1, STAT3, STAT5B, TAL1, TCIRG1, TCTA, TESC, TET2, TF, TFE3, TFRC, TGFB1, TGFBR2, TGFBR3, THOC5, THPO, THRA, TIFAB, TIRAP, TLR2, TLR3, TLR4, TMEM14C, TMEM178A, TMEM64, TMOD3, TNF, TNFAIP6, TNFRSF11A, TNFRSF11B, TNFSF11, TOB2, TRAF6, TREM2, TRIB1, TRIM10, TRIM58, TSPAN2, TSPO2, TUBB1, TYROBP, UBA5, UBASH3B, UBD, UCP2, UFL1, VEGFA, VPS33A, VPS33B, VPS54, WASF2, WDR1, ZBTB16, ZBTB46, ZBTB7A, ZFP36, ZFP36L1, ZFPM1, ZNF16, ZNF385A, ZNF675

Column: Table5.xlsx-04_het_select-SYMBOL; Table5.xlsx-04_het_select-ENSEMBL; Table7.xlsx-04_steiger_select-SYMBOL; Table7.xlsx-04_steiger_select-ENSEMBL
Genes (35): ACTN1, BATF3, BMP2, CD109, CDK5RAP3, FASN, FAXDC2, FBN1, FLNA, FLVCR1, GATA3, GP5, HSPA1A, IFI16, IL33R, ISG15, JAK2, KIT, KLF10, LOX, MITF, MTURN, NEDD9, NR3C1, P4HTM, PPP3CA, PTPN11, RACGAP1, SLC4A1, SLC9B2, STAT5B, TLR2, TLR3, TMEM14C, TNFRSF11A

Column: Table9.xlsx-04_correlation_cor-gene
Genes (5): BMP2, FASN, NR3C1, RACGAP1, TLR3
